Paper: PMC11510676
Gene lists read by software from the paper's tables and supplementary files (Rummagene). Names were converted to human gene symbols, whatever the organism studied; row order is not kept.

Column: pharmaceuticals-17-01305.nxml-Table_1-Growth_Factors
Genes (5): IGF1, HGF, EGF, VEGFA, FGF7
